Paper: PMC12882608
Gene lists read by software from the paper's tables and supplementary files (Rummagene). Names were converted to human gene symbols, whatever the organism studied; row order is not kept.

Column: 12967_2026_7679_MOESM1_ESM.docx-1-Gene_name
Genes (5): SLC2A1 HK2 PGK1 IL6 PKM
